Paper: PMC9600727
Source: Rummagene, which extracts columns of genes from supplementary tables. Genes are given as human symbols even where the study used another organism, and not in the table's order.

Column: cells-11-03216.nxml--Gene_Name
Caption: presented in the form of a volcano plot in Figure 5A and listed in **Table 2**  Proteins significantly regulated in spheroids treated with 45 μM palmitic acid and 65 μM oleic acid compared to control grown in standard growth media after 7 days of treatment. Statistical analysis was performed using PolyStest (p < 0.05, n = 3)CDC26USP48RSBN1LHKDC1AKAP12TATCDKN1BRBM3TGFBR2SPRY4ACSS2FHOD1
Genes (12): CDKN1B, RSBN1L, ACSS2, TAT, TGFBR2, AKAP12, RBM3, SPRY4, USP48, CDC26, FHOD1, HKDC1
